Paper: PMC9134690
Source: Rummagene, which extracts columns of genes from supplementary tables. Genes are given as human symbols even where the study used another organism, and not in the table's order.

Column: 12864_2022_8641_MOESM1_ESM.docx-0-Gene_Symbol
Caption: KOBAS v3.0 database was used to perform Kyoto Encyclopedia of Genes and Genomes (KEGG) [**1**]  Additional file 1
Genes (22): ANKRD6, BRMS1L, CABS1, CD2BP2, DDIT3, EMP1, ESR1, FLNB, GJB2, GPAT3, GPRIN3, KBTBD8, LRP8, MACROD2, MPL, NCAM1, NRIP1, NUP35, PSRC1, RDX, RSPH1, SALL4

Column: 12864_2022_8641_MOESM1_ESM.docx-3-Gene
Caption: KOBAS v3.0 database was used to perform Kyoto Encyclopedia of Genes and Genomes (KEGG) [**1**]  Additional file 1
Genes (23): ANKRD6, BRMS1L, CABS1, CD2BP2, DDIT3, EMP1, ESR1, FLNB, GAPDH, GJB2, GPAT3, GPRIN3, KBTBD8, LRP8, MACROD2, MPL, NCAM1, NRIP1, NUP35, PSRC1, RDX, RSPH1, SALL4
